Source: Rummagene, which extracts columns of genes from supplementary tables. Genes are given as human symbols even where the study used another organism, and not in the table's order.

Genes (20): KRT17, SCGB3A2, CDKN2A, SFTPB, TP63, TGFBR1, NAPSA, CLIC5, CCL2, COL1A1, SFTPC, COL3A1, PMEPA1, ABCA3, CDKN1A, TGFB1, RTKN2, CAV1, GAPDH, AGER
Column: NIHPP2026.07.27.741036v1-supplement-1.pdf-0-Gene

Paper: PMC13618416
